Paper: PMC9803571
Source: Rummagene, which extracts columns of genes from supplementary tables. Genes are given as human symbols even where the study used another organism, and not in the table's order.

Column: JDR2022-1863429.nxml--Isoforms
Caption: varied physiologic results. The distribution and function of the IRS isoforms are summarized in **Table 2**  Distribution and functions of different IRS isoformsIRS1IRS2IRS3IRS4IRS5IRS6
Genes (5): DOK4 DOK5 IRS1 IRS2 IRS4
